Paper: PMC7848830
Source: Rummagene, which extracts columns of genes from supplementary tables. Genes are given as human symbols even where the study used another organism, and not in the table's order.

Column: CEJU-73-0189.nxml--Expression_levels
Caption: analysis revealed a strong relationship between expression levels of growth factors VEGFA and FGF2 (**Table 2**)  Correlations between the growth factors and tyrosine kinase receptors expression in primary tumor cells in renal cell carcinoma patientsVEGFASig.FGF2VEGFR1VEGFR2PDGFRαPDGFRβFGFR1FGFR2
Genes (6): FGF2 FGFR1 FGFR2 FLT1 KDR VEGFA
